Paper: PMC6416590
Gene lists read by software from the paper's tables and supplementary files (Rummagene). Names were converted to human gene symbols, whatever the organism studied; row order is not kept.

Column: materials-12-00658.nxml--C_Components
Caption: surface. The assignment of the peak components to chemical features is also summarized in **Table 4**  Surface composition and chemical state assignments of the C1s components of the pristine and plasma treated PA66 and PTFE polymer samplesPristinePA66C1C2C3C4C5C6PTFECF
Genes (6): CFTR, C3, C4A, C6, C2, C5
